Source: Rummagene, which extracts columns of genes from supplementary tables. Genes are given as human symbols even where the study used another organism, and not in the table's order.

Genes (53): ADM, APOE, ARL4C, BTG1, CCL18, CCL8, CCR1, CD163, CD36, COL1A1, COL5A2, COL6A3, CPVL, CTSL, CTSS, CXCL8, CXCR4, CYP1B1, DMXL2, ENO1, FABP4, FABP5, FUCA1, GLUL, HK2, HMOX1, HSPA6, IDH1, IL1RN, KCTD12, KRT14, LOXL2, MAN1A1, MARCKS, MMP12, MMP7, MS4A4A, NPL, NQO2, OSBPL8, PLIN2, RNASE1, RNASET2, S100A8, SCD, SDC2, SLC2A3, SOD2, TIMP3, TNC, VEGFA, YWHAE, ZNF395
Column: 109_2011_Article_773.nxml--Gene_symbol
Caption: showed ≥1.5-fold expression difference between stroke-associated and asymptomatic CPs (Supplemental Table 3). SAM analysis [**2**]  Microarray probe sets showing statistically significant expression difference between stroke-associated and asymptomatic carotid plaquesARL4CHSPA6MAN1A1VEGFABTG1KCTD12MARCKSLOXL2ZNF395SLC2A3CCR1SDC2CXCR4COL1A1DMXL2COL6A3NPLIDH1HK2YWHAECD163RNASET2CCL18HLA-DQA1/HLA-DQA2/LOC650946TNCFUCA1OSBPL8NQO2GLULCTSLCYP1B1IL8CTSSMRC1/MRC1L1CPVLTIMP3FABP5CD36MS4A4AADMHMOX1FABP4IL1RNCCL8SOD2MMP12PLIN2ENO1SCDKRT14RNASE1S100A8COL5A2APOEMMP7

Paper: PMC3170468
